Source: Rummagene, which extracts columns of genes from supplementary tables. Genes are given as human symbols even where the study used another organism, and not in the table's order.

Genes (79): ADAM7, ADAM9, ALMS1, ANXA4, ARID4B, ART3, ATAD2, ATP13A3, ATRNL1, BLTP1, CACNB2, CAMSAP2, CCDC138, CD14, CD1B, COL28A1, CWC27, DMXL2, DNAJB6, DPP6, ERCC8, ERLIN1, FAM168B, FAM169A, FAM194C, FAM227B, FASLG, FBXL5, FBXO11, FNTA, GLRA2, GMCL1, IL12B, KALRN, KANSL1L, KPNA1, L2HGDH, LMF2, LRRIQ1, MAP2K1, METTL3, MSH6, NCAPH2, NEK1, NR2C1, NUP188, NUP205, OPTN, PATL1, RAB3GAP1, RARS2, RBL1, RBM46, RBPMS, RIF1, RNASEH2B, RNF168, RXYLT1, SALL2, SDHAF4, SIK2, SLC9C1, SOS2, SPATA6, SPIN1, SPRY3, STARD13, STRN, TIPIN, TMCO6, TMLHE, TOX4, TXLNB, TYMP, UGGT2, VAMP7, ZNF106, ZNF584, ZNF638
Column: 13059_2018_1471_MOESM1_ESM.xlsx-Table_S4-Unnamed_2
Caption: Sampling localities and demographic profiles. Geographic distribution of hare species [**1**]  Table S1. Basic information of specimens sequenced in this study. Table S2. ELAI’s Power for inferring introgression according to our simulations of artificial introgression. Table S3. Demographic inferences from IBS tracts. Table S4. List of nuclear genes overlapping regions with outlier introgression frequencies. Table S5. Gene Ontology functional enrichment analyses of genes overlapping regions with outlier frequencies of introgression. Table S6. Summary of GO functional categories significantly enriched in the set of genes with outlier introgression frequencies. Table S7. Nonsynonymous mutations detected within 123 high frequency introgression genes and their potential functional impact inferred using SIFT. Table S8. List of mitonuc genes with outlier frequencies of introgression. Table S9. List of mitonuc genes with geographic patterns similar to that of mtDNA. Table S10. Nonsynonymous mutations detected within mitonuc gene candidates to have co-introgressed with mitochondrial. Table S11. Classification of chromosomes according to centromere position. (XLSX 58 kb)

Genes (6): ATG5, L2HGDH, RARS2, SDHAF4, TMLHE, TYMP
Column: 13059_2018_1471_MOESM1_ESM.xlsx-Table_S8-Unnamed_1

Paper: PMC6065068
